Source: Rummagene, which extracts columns of genes from supplementary tables. Genes are given as human symbols even where the study used another organism, and not in the table's order.

Genes (5): CYP1A2 CYP2C19 CYP2C9 CYP2D6 CYP2E1
Column: fphar-09-00229.nxml--CYP450s
Caption: four effective schisandra lignans were identified in rat and human liver microsomes (Tables 5, **6**)  Effect of CYP450s inhibitors on four lignans metabolism in human liver microsomes–CYP1A2CYP2C19CYP2C9CYP2D6CYP2E1CYP3A4/5

Paper: PMC5861220
